Source: Rummagene, which extracts columns of genes from supplementary tables. Genes are given as human symbols even where the study used another organism, and not in the table's order.

Genes (6): ATF3 FOS FOSL2 JUN JUNB JUND
Column: 41467_2018_8236_MOESM5_ESM.xlsx-Fig_1A-Gene; 41467_2018_8236_MOESM5_ESM.xlsx-Fig_S6B-Gene
Caption: Source Data

Genes (2203): AAAS AAR2 AARSD1 AATF ABCA1 ABCA7 ABCB4 ABCB7 ABCC1 ABCC4 ABCG1 ABHD17A ABHD4 ABI1 ABL1 ABRACL ACAA2 ACADM ACADS ACADSB ACADVL ACAT2 ACBD5 ACBD6 ACOD1 ACOT7 ACOT9 ACP6 ACSL1 ACSL4 ACSS2 ACTR1B ACTR3 ADAM10 ADAM15 ADAP2 ADGRL2 ADI1 ADM ADRB2 ADSS1 ADSS2 AEN AFG2B AFG3L2 AFP AGAP3 AGFG2 AGGF1 AHCYL1 AIF1 AIFM2 AIMP1 AIMP2 AKIRIN1 AKT1S1 AKT3 AKTIP ALAS1 ALCAM ALDH16A1 ALDH18A1 ALDH3B1 ALDH9A1 ALDOA ALDOC ALG10B ALKBH6 ALOX5AP ALYREF AMPD2 AMPD3 ANAPC11 ANAPC13 ANAPC15 ANAPC16 ANG ANKLE2 ANKRD37 ANKRD46 ANKRD52 ANLN ANP32E ANTXR2 ANXA1 ANXA2 ANXA4 AOAH AP1S2 AP3M1 AP3S1 AP5B1 AP5M1 APBA3 APBB2 APEX1 APMAP APOC1 APOC2 APOE APP APPL2 APRT ARAF ARB2A ARCN1 ARFIP1 ARG1 ARHGAP17 ARHGAP18 ARHGAP19 ARHGAP5 ARHGEF1 ARHGEF10L ARID1A ARIH1 ARL14EP ARL2 ARL5C ARPC3 ARRDC1 ARRDC4 ARSB ASAP1 ASB6 ASCC2 ASF1B ASNS ATAD1 ATE1 ATF1 ATF5 ATF6B ATG9A ATP11B ATP13A1 ATP13A2 ATP13A3 ATP1A3 ATP23 ATP2A2 ATP2A3 ATP2B1 ATP2C1 ATP5F1D ATP5F1E ATP5MC1 ATP5MC3 ATP5MF ATP5MK ATP5PF ATP6AP2 ATP6V1F ATP7A ATP8B2 ATP8B4 ATPSCKMT ATXN2L ATXN3 AURKA AURKB AZIN1 B4GALNT1 B4GALT5 B4GALT6 B4GALT7 BABAM2 BACH1 BAG3 BAHD1 BASP1 BBC3 BCAS2 BCAT2 BCKDHA BCKDK BCL2L11 BCL3 BCL7C BCLAF1 BET1 BHLHE41 BIRC3 BIRC5 BLMH BLOC1S4 BLVRB BMAL1 BMPR1A BNIP1 BNIP3 BNIP3L BOD1L1 BOLA2 BORCS6 BORCS8 BPHL BPNT2 BRF1 BRI3 BROX BSCL2 BSDC1 BST1 BST2 BTBD1 BTF3 BTG1 BTG2 BUB1B BUD23 BZW1 C12orf57 C1D C1GALT1C1 C1QA C1QB C1QC C3 CACFD1 CACYBP CADM1 CALCOCO1 CALCRL CALM2 CALR CALU CAMK1 CAMK2D CAPG CAPN15 CAPN2 CAPN7 CAPNS1 CAPZA2 CARD9 CARS1 CASP1 CASP2 CASP4 CAST CAT CAV2 CBR1 CBR3 CBX1 CCDC107 CCDC134 CCDC22 CCDC47 CCDC50 CCDC61 CCL2 CCL7 CCNA2 CCNB1 CCNB2 CCND1 CCND3 CCNDBP1 CCNE1 CCNE2 CCNG2 CCNH CCPG1 CCT2 CCT3 CD164 CD28 CD2AP CD300A CD300E CD300LD CD300LF CD33 CD36 CD37 CD44 CD48 CD52 CD53 CD72 CD74 CD81 CD83 CD86 CD9 CD93 CDC20 CDC23 CDC25B CDC27 CDC34 CDC42EP3 CDC50A CDCA3 CDCA8 CDIPT CDK1 CDK14 CDK16 CDK17 CDK19 CDK2 CDK2AP2 CDK4 CDK5RAP3 CDK6 CDKN1A CDKN2C CDR2 CDT1 CEBPA CEBPB CEBPD CEBPG CENPA CENPB CENPE CENPM CEP20 CEP43 CEP55 CEP83 CEPT1 CETN2 CFH CFLAR CFP CGAS CGGBP1 CGNL1 CGRRF1 CHAF1A CHAF1B CHCHD10 CHCHD4 CHD3 CHERP CHID1 CHMP3 CHMP6 CHORDC1 CHP1 CHPF2 CHST12 CIAO2B CITED2 CKAP2L CKAP4 CKAP5 CKLF CKS1B CLASRP CLDND1 CLEC4D CLEC4E CLEC5A CLEC7A CLK3 CLN6 CLPTM1 CLPX CLSPN CLYBL CMAS CMC1 CMPK1 CMPK2 CNBP CNEP1R1 CNOT6 CNOT6L CNOT8 CNP CNPY2 CNPY3 COG4 COMMD2 COMMD5 COMMD6 COMMD9 COMTD1 COPE COPS2 COPS3 COPS4 COPS7A COQ7 COQ9 CORO7 COX20 COX5B COX6A1 COX6A2 COX6B1 CPD CPEB4 CPNE1 CPSF4 CPT2 CR1L CRAT CRCP CREBRF CREG1 CRELD1 CRELD2 CRIPT CRK CRLF2 CRLS1 CSF2RA CSF2RB CSNK1A1 CSNK1E CSNK1G2 CTDSP1 CTDSP2 CTNNA1 CTR9 CTSC CTSF CTSK CTSL CTTNBP2NL CTU2 CUL2 CUL3 CUL4B CUTA CWC27 CX3CR1 CXCL10 CXCL14 CXCR4 CYB561D2 CYB5A CYB5R4 CYBA CYP51A1 CYRIA CYTH1 DAB2 DAD1 DAGLB DALRD3 DAP DARS2 DAZAP1 DBNL DCAKD DCPS DCTD DCUN1D2 DCUN1D5 DCXR DDIT3 DDIT4 DDRGK1 DDT DDX1 DDX3X DDX3Y DDX5 DDX50 DEGS1 DEK DENND1A DENR DERL1 DERL3 DHCR7 DHDH DHODH DHRS11 DHRS7 DHX16 DHX36 DHX58 DIAPH1 DIS3 DLD DLGAP4 DMAC1 DMAC2 DMPK DMXL1 DNAJA2 DNAJB11 DNAJB14 DNAJB4 DNAJB9 DNAJC10 DNAJC2 DNAJC3 DNAJC7 DNAL4 DNPEP DNPH1 DOHH DOK1 DOK2 DOK3 DPAGT1 DPCD DPH5 DPM3 DPY19L1 DPY19L4 DRAM2 DRC4 DSCC1 DST DSTN DTYMK DUSP11 DUSP22 DUSP23 DUSP4 DUSP6 DUSP7 DXO DYNC1LI2 DYNLT3 E2F1 E2F2 E2F6 EBI3 EBP ECHS1 ECI1 ECI2 ECM1 ECT2 EDEM2 EEF1E1 EEF1G EEPD1 EFHD2 EFR3A EGLN1 EGLN2 EGLN3 EHD1 EHMT2 EI24 EIF1AX EIF2A EIF2AK4 EIF2B3 EIF2S1 EIF4E EIF4EBP1 EIF5 ELF2 ELOB ELOC ELOVL1 EMB EMC10 EMC2 EMC4 EMD EMILIN1 EML3 EML4 EMP1 EMP2 EMP3 ENDOG ENKD1 ENO1 ENO3 ENTPD1 EPN1 ERAP1 ERBIN ERCC1 ERGIC2 ERLIN2 ERMARD ERO1A ERP44 ESD ESRRA ESYT2 ETF1 ETFDH ETNK1 ETS2 EVI5 EXOC1 EXOC5 EXOSC6 EXOSC7 EXOSC8 EXT1 EZH2 EZR F13A1 FABP4 FABP5 FADS1 FAIM FAM13B FAM162A FAM76B FAM89B FANCE FAR1 FARSA FARSB FAS FASN FASTKD3 FBLIM1 FBXL14 FBXL3 FBXL6 FBXO11 FBXO22 FBXO33 FBXO6 FBXO7 FCER1G FCGRT FCHO2 FDPS FDX1 FEM1A FEM1C FGD2 FGD4 FGFR1OP2 FIGNL1 FIZ1 FKBP11 FKBP2 FKBP3 FKBP8 FKRP FLAD1 FLNA FLNB FLRT2 FMNL3 FMR1 FNBP1L FOS FOXO3 FOXP3 FOXRED1 FPR1 FPR2 FRA10AC1 FTH1 FUBP1 FUCA2 FURIN FXR1 FXYD2 FXYD5 FYB1 FZR1 G6PC3 GAA GAB2 GABARAPL2 GADD45GIP1 GALNS GALNT10 GALNT6 GALNT7 GAPDH GAS2L1 GAS6 GAS7 GATD1 GATM GBE1 GCC2 GCDH GCLC GCLM GCNT1 GCSH GDF15 GDI1 GDPD1 GET4 GFER GFM1 GFPT1 GGA2 GGH GGTA1 GINM1 GINS1 GINS2 GIT1 GK GLA GLB1 GLIPR1 GLIPR2 GLRX GLRX5 GLS GMDS GMFB GMNN GMPPB GMPR2 GMPS GNA12 GNAI3 GNG11 GNG5 GOLPH3L GORASP2 GPAA1 GPALPP1 GPBP1 GPN2 GPNMB GPR107 GPR108 GPR137 GPR137B GPR162 GPR183 GPR65 GPR84 GPX1 GRINA GRN GRWD1 GSAP GSR GSS GSTA3 GSTM1 GSTZ1 GTF2B GTF2E2 GTF2F2 GTF2H5 GTF3A GTF3C6 GTPBP1 GTPBP3 GTPBP4 GTSE1 GUK1 GYS1 H1-2 H2AJ H2AX H2AZ1 H2AZ2 H3-3A H4C11 H6PD HACD1 HACD4 HAT1 HAUS1 HAUS3 HAUS4 HAUS8 HAVCR2 HCLS1 HCST HDAC5 HDGFL2 HDLBP HECA HECTD1 HELLS HERPUD1 HEXB HFE HGH1 HIF1A HINT2 HIPK2 HIPK3 HK1 HK3 HLTF HLX HM13 HMBS HMG20B HMGA1 HMGA2 HMGB1 HMGCS1 HMGN1 HMGN2 HMMR HMOX1 HNMT HNRNPA0 HNRNPC HNRNPUL1 HOMER3 HP HPGDS HPRT1 HPS3 HSCB HSP90AA1 HSP90B1 HSPA13 HSPA5 HSPA8 HSPBP1 HSPD1 HSPE1 HSPH1 HTATIP2 HTATSF1 HVCN1 HYI HYOU1 ID3 IDH1 IDH2 IER3IP1 IER5 IFI30 IFI35 IFIT1 IFIT2 IFIT3 IFITM2 IFRD2 IFT20 IFT52 IGF2R IGFBP4 IGSF8 IKBKE IKBKG IL15 IL18 IL1RN IL2RG IL36G IL4R IL6ST IL7R ILF3 IMPA2 IMPACT IMPDH1 INCENP INO80B INO80C INSIG1 INTS1 INTS5 INTS6L INTS8 IPO11 IPO7 IQGAP2 IQSEC1 IRAK3 IREB2 IRF2 IRF2BP2 IRF2BPL IRF7 IRF9 IRGM ISCU ISG15 ISYNA1 ITGA6 ITGAL ITGAM ITGAV ITGB1 ITGB2 ITGB5 ITM2C IVD JADE2 JDP2 JOSD2 JUN JUNB JUND KBTBD2 KCNAB2 KCTD12 KCTD17 KDM3A KDM7A KHSRP KIF11 KIF15 KIF20A KIF20B KIF21B KIF22 KIF23 KIF2A KIF2C KIF3A KIF5B KLC4 KLF16 KLF2 KLHDC3 KLHL21 KLHL22 KLHL24 KLHL6 KLHL9 KMT2D KMT5C KNSTRN KPNA4 KRTCAP2 KTI12 LACTB LACTB2 LAIR1 LAMC1 LAMP2 LAMTOR3 LAPTM5 LARGE1 LARP4 LARS1 LARS2 LAS1L LBHD1 LBR LCMT1 LCN2 LCP1 LDAF1 LDHA LDLR LEMD2 LENG8 LEO1 LEPROTL1 LGALS1 LGALS3BP LGMN LIG1 LIMA1 LIMD2 LIME1 LIMS1 LIN7C LIPA LMAN1 LMAN2 LMF2 LMNB1 LMO2 LNPEP LONRF3 LOX LPAR5 LPAR6 LPCAT3 LPL LRCH4 LRP10 LRP6 LRRC25 LRRC27 LRRC40 LRRC41 LRRC58 LRRC59 LRRC75A LRRFIP2 LRWD1 LST1 LTC4S LXN LYL1 LYPLA2 MACROD1 MACROH2A1 MADD MAEA MAF MAFB MAFK MAGOH MAGT1 MAK16 MAN1C1 MAN2A1 MAN2B1 MAN2B2 MAN2C1 MANF MAOA MAP1S MAP2K3 MAP7D1 MAPK3 MAPK7 MAPK8IP3 MAPK9 MAPKAPK3 MARCKSL1 MARCO MARF1 MARK2 MARK4 MAST3 MAT2B MATR3 MAX MAZ MBD6 MBTPS2 MCEMP1 MCFD2 MCOLN1 MCOLN2 MCRIP1 MCUB MCUR1 MDFIC MDH2 MDM2 MED11 MED15 MED21 MED25 MED27 MED4 MEF2C MEMO1 MEPCE MERTK MESD METRN METRNL METTL16 METTL25B MFSD12 MFSD6 MGAT1 MGRN1 MGST2 MICU1 MICU2 MID1IP1 MIER2 MIF MIF4GD MINK1 MIS18BP1 MIX23 MKI67 MKLN1 MKNK2 MLLT1 MLX MMADHC MMD MMGT1 MMP12 MMP19 MMP9 MMUT MNT MOB4 MOCS2 MOGS MORC3 MORF4L2 MOSPD3 MPC2 MPHOSPH8 MPND MPST MRC1 MRGBP MRI1 MROH1 MRPL14 MRPL17 MRPL2 MRPL24 MRPL32 MRPL34 MRPL36 MRPL38 MRPL39 MRPL4 MRPL47 MRPL50 MRPL52 MRPL53 MRPL55 MRPL58 MRPS10 MRPS12 MRPS15 MRPS16 MRPS18C MRPS2 MRPS24 MRPS26 MRPS28 MRPS34 MS4A4A MSL2 MSMO1 MSMP MSN MSR1 MTA1 MTA2 MTA3 MTAP MTCH2 MTG2 MTHFD2 MTHFR MTIF2 MTPN MTR MTURN MVB12B MVD MVK MXD4 MYADM MYC MYEF2 MYG1 MYO10 NAA40 NAA50 NABP1 NAGLU NAGPA NAMPT NANOS1 NANS NAP1L1 NAPSA NARS1 NCAPD2 NCAPG NCAPH NCDN NCF2 NCLN NCOR2 NDC80 NDE1 NDOR1 NDRG1 NDRG3 NDUFA12 NDUFA3 NDUFA5 NDUFB11 NDUFB2 NDUFB3 NDUFB4 NDUFC1 NDUFC2 NDUFS3 NDUFS5 NDUFS7 NEK6 NEK7 NELFE NEO1 NEURL3 NFATC2 NFIC NFKBIA NFKBIB NFKBID NFKBIL1 NFU1 NFYA NGRN NHERF1 NIF3L1 NINJ1 NIPA2 NIPBL NLRP3 NME4 NOA1 NOC3L NOL6 NOLC1 NOP53 NOSIP NPEPL1 NPM1 NPRL3 NPY NQO2 NR1H2 NR2F6 NRAS NRDC NSDHL NSF NSMCE1 NSUN5 NT5C3A NT5M NTAN1 NTMT1 NTPCR NUCB1 NUCB2 NUCKS1 NUDT2 NUMB NUP214 NUSAP1 OAS3 OAT OAZ1 OGA OGFR OGFRL1 OGT OLFML3 ORAI3 ORC2 ORC5 ORC6 ORMDL2 OSBPL8 OST4 OSTC OTUD5 OTUD6B OXA1L OXCT1 P2RY6 P4HA1 P4HA2 P4HB PABIR1 PAK1 PALD1 PANK3 PANX1 PARP1 PARP14 PARP2 PARP3 PARVG PBK PCBD2 PCCA PCCB PCDH7 PCDHGC3 PCIF1 PCK2 PCNA PCNP PCNX3 PCYOX1L PCYT2 PDCD10 PDCD11 PDCD5 PDCL PDE6D PDF PDGFB PDIA3 PDIA4 PDIA5 PDIA6 PDLIM2 PDLIM5 PDLIM7 PDRG1 PEBP1 PEDS1 PEF1 PEMT PET117 PF4 PFDN4 PFKL PFKP PGAM1 PGAP2 PGD PGK1 PGLS PGM2 PGP PGRMC2 PHAX PHF5A PHGDH PHKG2 PHLDA3 PHOSPHO1 PHPT1 PI4K2A PICALM PIEZO1 PIGL PIGP PIGQ PIGT PIK3AP1 PIK3C2A PIK3C3 PIK3CB PIK3R2 PILRA PIMREG PINK1 PIP4P1 PITHD1 PITRM1 PKIG PKM PKMYT1 PLA2G15 PLA2G4A PLAGL2 PLAU PLAUR PLBD2 PLD2 PLD4 PLEK PLEKHA3 PLEKHM1 PLEKHM2 PLEKHO1 PLGRKT PLK1 PLK2 PLOD1 PLOD2 PLOD3 PLP2 PLPP5 PLTP PLXNA1 PLXNB2 PLXNC1 PLXND1 PMF1 PML PMM1 PMPCB PNKP PNPLA2 PNPLA7 PNPLA8 PNRC2 POGLUT2 POLA1 POLB POLD1 POLD2 POLD3 POLG POLR1B POLR1D POLR1F POLR2D POLR2H POLR3E POLR3H POLR3K POLRMT POM121 PON3 POP7 POR POU2F2 PPA1 PPA2 PPCS PPDPF PPFIBP2 PPIB PPID PPIL3 PPIP5K2 PPM1H PPP1CB PPP1R12A PPP1R12C PPP1R16A PPP1R35 PPP1R37 PPP1R7 PPP2CA PPP2CB PPP3CB PPP4R3B PPT2 PRADC1 PRAF2 PRC1 PRDM4 PRDX1 PRDX5 PRDX6 PRELID1 PRELID2 PRIM1 PRKAB1 PRKAG1 PRKAR1A PRKAR2B PRKCB PRKCH PRKX PROCR PRPF18 PRPF38A PRPF39 PRPS1 PRR12 PRRC2A PRXL2C PSEN2 PSMA6 PSMB5 PSMC1 PSMD11 PSMD3 PSMD5 PSME2 PSME4 PSMG1 PSPH PSTPIP1 PTBP3 PTDSS1 PTGER1 PTGES2 PTGIR PTGR1 PTGS1 PTMA PTMS PTOV1 PTP4A3 PTPMT1 PTPN12 PTPN18 PTPRC PTPRE PTRH1 PUM2 PUM3 PURA PWWP2B PYCR2 PYCR3 PYGB PYGL PYGO2 PYHIN1 QDPR QPCTL QTRT1 R3HDM4 RAB10 RAB11A RAB18 RAB1B RAB20 RAB21 RAB22A RAB28 RAB29 RAB2A RAB3IL1 RAB40C RAB4B RAB7B RAB9A RABAC1 RABEP1 RABEP2 RAC2 RACGAP1 RAD9A RAET1E RALGAPA2 RANBP9 RAP1A RAP1B RAP2A RAP2C RAPGEF5 RARS2 RASA1 RASGEF1B RASGRP3 RASSF1 RASSF2 RASSF8 RAVER1 RBBP6 RBCK1 RBFA RBM15B RBM18 RBM19 RBM26 RBM6 RBM7 RBMXL1 RBPJ RCBTB2 RCC1 RCC2 RCE1 RCHY1 RCSD1 REEP3 REEP4 REPS2 RETREG2 RFC4 RFC5 RFTN1 RGL2 RGS1 RGS10 RGS14 RGS2 RHBDF2 RHOB RHOC RIDA RIGI RILPL2 RIN2 RIN3 RIOK3 RIOX2 RLIM RMND1 RNASE4 RNASEH2A RNASEH2C RNASEL RNF126 RNF128 RNF14 RNF144B RNF166 RNF181 RNF187 RNF19B RNF25 RNF26 RNF40 RNF7 RNF8 RNMT RNPEP RNPEPL1 ROCK1 ROCK2 RPAIN RPF2 RPIA RPL12 RPL13 RPL14 RPL15 RPL17 RPL18 RPL21 RPL3 RPL31 RPL34 RPL35 RPL35A RPL36AL RPL8 RPLP2 RPN1 RPP21 RPP25L RPP30 RPS10 RPS12 RPS17 RPS19 RPS2 RPS21 RPS29 RPS6 RPS6KA3 RPS6KA4 RPSA RRAS RRM2 RRP36 RSAD2 RSRC1 RTN4 RUFY1 RUSC2 RXRA S100A10 S100A11 S100A4 S100A6 S100A8 S1PR1 SAC3D1 SACM1L SAMD1 SAMD11 SAMD9L SAMSN1 SAP30 SAR1B SART1 SART3 SAT1 SAV1 SBF2 SC5D SCAF1 SCAMP3 SCAMP5 SCAND1 SCAP SCARB1 SCARB2 SCD5 SCLY SCO2 SCP2 SCRIB SCYL1 SDC1 SDC3 SDC4 SDF2L1 SDHAF1 SDHAF4 SEC11C SEC14L1 SEC23B SEC24D SEC61A1 SEC61B SECISBP2L SEH1L SEL1L SELENOK SELENOM SELENOP SELENOS SELENOT SELENOW SELPLG SEMA3E SENP6 SEPHS2 SERF1A SERF2 SERGEF SERINC1 SERINC3 SERP1 SERPINB8 SERPINB9 SESN1 SESN2 SET SETD1B SETD3 SF3A2 SF3B5 SFSWAP SFXN5 SGK1 SGSH SH2B1 SH3BGRL SH3BGRL2 SH3BP1 SH3GLB2 SH3PXD2B SHARPIN SHISA5 SHKBP1 SHMT2 SHTN1 SIAH2 SIGLEC1 SIGMAR1 SIPA1 SKIL SLAIN2 SLAMF9 SLC10A3 SLC10A7 SLC11A1 SLC11A2 SLC16A10 SLC16A3 SLC19A1 SLC20A1 SLC23A2 SLC24A5 SLC25A10 SLC25A12 SLC25A24 SLC25A36 SLC25A37 SLC25A39 SLC25A43 SLC25A44 SLC29A1 SLC2A1 SLC2A6 SLC2A8 SLC31A2 SLC33A1 SLC35A3 SLC35B1 SLC35C1 SLC35E4 SLC37A1 SLC37A2 SLC37A4 SLC38A6 SLC39A10 SLC39A13 SLC39A4 SLC39A7 SLC40A1 SLC43A3 SLC45A4 SLC48A1 SLC4A7 SLC52A2 SLC61A1 SLC66A3 SLC6A12 SLC75A1 SLC7A11 SLC7A5 SLC7A6OS SLC7A8 SLC9A9 SLCO4A1 SLIRP SLK SLPI SLU7 SMARCA5 SMARCAD1 SMC3 SMC6 SMG5 SMG9 SMIM14 SMIM15 SNAPC5 SNAPIN SNRNP27 SNRNP40 SNRPB2 SNRPC SNRPG SNU13 SNX11 SNX15 SNX18 SNX20 SNX21 SNX24 SNX8 SOD1 SOD2 SPAG9 SPAST SPATA13 SPC24 SPC25 SPCS2 SPECC1 SPECC1L SPI1 SPN SPNS1 SPP1 SPPL2B SPR SPRED1 SPSB3 SQLE SQSTM1 SREBF1 SREBF2 SRF SRFBP1 SRGN SRP9 SRPRB SRSF3 SRXN1 SSBP4 SSNA1 SSR1 SSR2 SSR3 SSR4 ST6GAL1 ST6GALNAC4 ST8SIA4 STAB1 STAG1 STAG2 STAP1 STARD4 STAT5B STIM1 STK10 STK17B STK4 STMN1 STOM STRN3 STUB1 STX3 STX7 STXBP3 SUCLG2 SUGT1 SUMO1 SURF2 SURF4 SUSD3 SUZ12 SVBP SYK SYNCRIP SYNGR1 SYNJ1 SYPL1 SYS1 SYVN1 TACC3 TACO1 TADA1 TAF10 TAF12 TAF13 TAF6 TAF8 TAGLN2 TALDO1 TANK TAOK1 TAP1 TARM1 TARS2 TBC1D10B TBC1D15 TBC1D17 TBC1D22A TBC1D23 TBC1D5 TBC1D9B TBCCD1 TBCE TBL1X TCEA1 TCF19 TCF3 TCIRG1 TCOF1 TCP11L2 TECPR1 TECR TES TESK1 TEX264 TFEB TFG TFRC TGFB1 TGFBI TGFBR1 TGFBR2 TGM2 TGS1 THAP11 THAP12 THBS1 THEM6 THOC1 THOC7 THOP1 THUMPD3 TIFAB TIMM17A TIMM9 TK1 TK2 TLE1 TLE5 TLNRD1 TMA16 TMA7 TMC6 TMED1 TMED10 TMED2 TMED3 TMED4 TMED5 TMED7 TMED9 TMEM101 TMEM106B TMEM109 TMEM115 TMEM128 TMEM134 TMEM14C TMEM160 TMEM168 TMEM171 TMEM176A TMEM176B TMEM184C TMEM205 TMEM214 TMEM219 TMEM238 TMEM259 TMEM68 TMEM86A TMEM87A TMEM87B TMEM97 TMEM9B TMSB10 TMUB1 TMX1 TMX3 TMX4 TNF TNFAIP2 TNFAIP3 TNFRSF11A TNFRSF1B TNFRSF21 TNFSF9 TNIP1 TNIP2 TNIP3 TNPO1 TNRC18 TNS3 TOB1 TOB2 TOLLIP TOMM40 TOMM5 TOMM6 TOMM70 TOP1 TOP2A TOR1B TOR2A TOR3A TOX4 TPCN1 TPD52 TPGS1 TPI1 TPM1 TPM4 TPP2 TPRA1 TPST1 TPT1 TPX2 TRABD TRADD TRAFD1 TRAPPC5 TRAPPC6A TRAPPC6B TREX1 TRIM13 TRIM47 TRIM56 TRIM59 TRIM8 TRIOBP TRMT1 TRMT10C TRMT1L TRMT61A TROAP TRPM7 TSC22D4 TSG101 TSKU TSLIG3C TSPAN13 TSPAN31 TSPAN32 TSPO TSPYL1 TTC1 TTC7A TTLL12 TTLL3 TTYH3 TUBA1A TUBA4A TUBB TUBB2A TUBB6 TUG1 TUSC1 TVP23B TWSG1 TXN2 TXNDC11 TXNDC12 TXNDC15 TXNDC5 TXNRD1 TYSND1 UBA2 UBA6 UBE2C UBE2D3 UBE2F UBE2G1 UBE2J2 UBE2L6 UBE2W UBE3A UBE4A UBL4A UBR7 UBTD1 UCHL1 UCHL3 UCK2 UCP2 UFC1 UFM1 UGDH UGP2 UGT1A1 UGT1A10 UGT1A5 UGT1A9 UHMK1 UHRF2 ULBP1 UNC119 UNC50 UNC93B1 UNG UPF2 UQCR11 UQCRQ USF1 USF2 USO1 USP14 USP16 USP18 USP25 USP34 USP47 USP9X UTP3 UTP6 VAC14 VARS1 VASP VAT1 VAV3 VBP1 VCF1 VCP VCPKMT VDAC3 VEGFB VGLL4 VIM VIPAS39 VKORC1 VMA21 VMA22 VMP1 VPS35 VPS37C VPS39 VPS4B VPS51 VPS52 VPS54 VPS9D1 VWA5A VWA8 WASHC1 WBP2 WDR1 WDR11 WDR12 WDR26 WDR43 WDR46 WDR83OS WDR89 WEE1 WIZ WSB2 WTAP WWP1 XAF1 XDH XPO1 XRCC6 XXYLT1 XYLT2 YAF2 YDJC YIF1B YIPF1 YIPF3 YIPF6 YME1L1 YPEL3 YRDC YTHDF3 YWHAH ZBTB7A ZBTB7B ZC3H14 ZC3H15 ZC3H18 ZCCHC10 ZCCHC7 ZCRB1 ZDHHC12 ZDHHC7 ZEB2 ZFAND2B ZFP36L1 ZFP36L2 ZFPL1 ZFR ZFYVE19 ZHX1 ZMIZ1 ZMIZ2 ZMPSTE24 ZMYND11 ZNF219 ZNF414 ZNHIT1 ZNHIT2 ZNHIT3 ZNRF1 ZNRF2 ZRANB2 ZRANB3 ZSWIM8 ZWINT ZYX
Column: 41467_2018_8236_MOESM5_ESM.xlsx-Fig_1B-Gene
Caption: Source Data

Genes (12): ATF2 ATF3 BATF BATF3 FOS FOSB FOSL1 FOSL2 JDP2 JUN JUNB JUND
Column: 41467_2018_8236_MOESM5_ESM.xlsx-Fig_S1A-Gene
Caption: Source Data

Genes (364): ALX3 ATF4 ATF7 BARHL2 BARX1 BATF3 BCL6B BHLHE22 BHLHE23 BHLHE40 BHLHE41 BSX CDX1 CDX2 CEBPA CEBPB CEBPD CEBPE CEBPG CENPB CLOCK CREB1 CREB3 CREB3L1 CTCF CUX1 CUX2 DBP DLX6 DMRT3 DUX4 DUXA E2F1 E2F2 E2F3 E2F4 E2F6 E2F7 E2F8 EBF1 EGR1 EGR2 EGR3 EGR4 EHF ELF1 ELF3 ELF4 ELF5 ELK1 ELK3 ELK4 EMX1 EMX2 EN1 EN2 EOMES ERF ERG ESR1 ESR2 ESRRB ESX1 ETS1 ETV1 ETV2 ETV3 ETV4 ETV5 ETV6 EVX1 EVX2 FEV FIGLA FLI1 FOS FOSL1 FOSL2 FOXA1 FOXB1 FOXC1 FOXC2 FOXD1 FOXD2 FOXF2 FOXG1 FOXH1 FOXI1 FOXL1 FOXO3 FOXO4 FOXO6 FOXP1 FOXP2 FOXP3 GATA2 GATA3 GATA5 GBX1 GBX2 GCM1 GCM2 GLI2 GLIS1 GLIS2 GLIS3 GMEB2 GRHL1 GSC GSC2 GSX1 GSX2 HES5 HES7 HESX1 HEY1 HEY2 HIC2 HINFP HLF HLTF HMBOX1 HNF1A HNF1B HNF4G HOXA10 HOXA13 HOXA2 HOXA5 HOXB13 HOXB2 HOXB3 HOXC10 HOXC11 HOXC12 HOXC13 HOXD11 HOXD12 HOXD13 HSF1 HSF2 HSF4 ID4 INSM1 IRF1 IRF2 IRF7 IRF8 IRF9 ISL2 ISX JDP2 JUN JUNB JUND KLF13 KLF14 KLF16 KLF5 LBX1 LBX2 LEF1 LHX2 LHX6 LHX9 LIN54 LMX1A LMX1B MAFF MAFG MAFK MAX MEF2A MEF2B MEF2C MEF2D MEIS1 MEIS2 MEIS3 MEOX1 MEOX2 MGA MIXL1 MLX MLXIPL MNT MNX1 MSC MSX1 MSX2 MTF1 MYBL1 MYBL2 MYF6 MZF1 NEUROD2 NEUROG2 NFAT5 NFATC1 NFATC2 NFATC3 NFE2 NFIA NFIC NFIL3 NFIX NFKB1 NFKB2 NFYA NFYB NHLH1 NKX2-3 NKX2-8 NKX3-2 NKX6-1 NKX6-2 NOTO NR2C2 NR2F1 NR3C1 NR3C2 NR4A2 NRF1 NRL OLIG1 OLIG2 OLIG3 ONECUT1 ONECUT2 ONECUT3 OTX1 OTX2 PAX1 PAX3 PAX4 PAX5 PAX7 PAX9 PBX1 PDX1 PHOX2A PITX3 PKNOX1 PKNOX2 PLAG1 POU1F1 POU2F1 POU2F2 POU3F1 POU3F2 POU3F3 POU3F4 POU4F1 POU4F2 POU4F3 POU5F1B POU6F1 POU6F2 PPARG PRDM1 PROP1 PROX1 PRRX1 RARA RAX RAX2 REL RELA REST RFX2 RFX3 RFX4 RFX5 RHOXF1 RORA RREB1 RUNX1 RUNX2 RUNX3 RXRB RXRG SCRT1 SCRT2 SHOX SMAD3 SNAI2 SOX10 SOX21 SOX4 SOX8 SOX9 SP1 SP2 SP3 SP4 SP8 SPDEF SPI1 SPIB SPIC SREBF1 SREBF2 SRF SRY STAT1 STAT3 TBP TBR1 TBX1 TBX15 TBX19 TBX2 TBX20 TBX21 TBX4 TBX5 TBXT TCF3 TCF4 TCF7L2 TEAD1 TEAD3 TEAD4 TEF TFAP2A TFAP2B TFAP2C TFAP4 TFCP2 TFE3 TFEB TFEC TGIF1 TGIF2 THAP1 TP53 TP63 TP73 UNCX USF1 USF2 VAX1 VAX2 VENTX VSX1 VSX2 XBP1 YY1 YY2 ZBED1 ZBTB18 ZBTB33 ZBTB7A ZBTB7B ZBTB7C ZEB1 ZIC1 ZIC3 ZIC4 ZNF143 ZNF263 ZNF354C ZNF410 ZNF740
Column: 41467_2018_8236_MOESM5_ESM.xlsx-Fig_3B-Motif; 41467_2018_8236_MOESM5_ESM.xlsx-Fig_3B-Motif_1; 41467_2018_8236_MOESM5_ESM.xlsx-Fig_3C-Motif; 41467_2018_8236_MOESM5_ESM.xlsx-Fig_3C-Motif_1
Caption: Source Data

Paper: PMC6345992
